Paper: PMC9342864
Source: Rummagene, which extracts columns of genes from supplementary tables. Genes are given as human symbols even where the study used another organism, and not in the table's order.

Column: fgene-13-905751.nxml--Gene
Caption: potential pathogenetic mechanism of each pathological type respectively (all p < 0.05) (Figure 6A-AA, **Table 3**)  Clinical correlation analysisDIRAS3CFLARBAXTP53GRID2BIRC5MAPK9PTK6MYCRisk score
Genes (34): MAP1LC3A DNAJB1 MBTPS2 IFNG GRID2 ULK3 CDKN2A TP53INP2 TP53 CAMKK2 NRG1 FKBP1B CFLAR PPP1R15A IL24 BIRC5 BAX HIF1A MYC MAP1LC3C DIRAS3 CCR2 CCL2 ITPR1 NKX2-3 DRAM1 ATG9B EGFR EIF4EBP1 ULK1 MAPK9 PTK6 RACK1 GABARAPL1

Column: fgene-13-905751.nxml--Gene_name; fgene-13-905751.nxml--Gene_Name
Caption: potential pathogenetic mechanism of each pathological type respectively (all p < 0.05) (Figure 6A-AA, **Table 3**)  Clinical correlation analysisDIRAS3CFLARBAXTP53GRID2BIRC5MAPK9PTK6MYCRisk score
Genes (9): BAX DIRAS3 GRID2 MAPK9 MYC PTK6 CFLAR BIRC5 TP53

Column: Table5.XLSX-Table_S2-Unnamed_1
Caption: Click here for additional data file
Genes (28): CD83 CD1A GPR146 BACH2 PRF1 VSIR EVI2B CCL17 CXCL10 CMA1 HLA-E DDX4 CLEC4C PMCH CCL5 BTLA CD4 ITM2C IL12RB2 IFNG PDCD1 CD40 KLRC1 IDO1 B2M CD2 CD8A CCL16

Column: Table5.XLSX-Table_S2-Unnamed_2
Caption: Click here for additional data file
Genes (26): LAIR2 CD68 IFIT1 GZMA CD226 CXCR3 TPO KLRF1 MS4A2 CD19 CD38 TBX21 PLAT CD274 HLA-A LAMP3 HSD17B11 CXCL13 VSIR TMPRSS6 SELP CD1E LAG3 BANK1 CD58 CCL22

Column: Table5.XLSX-Table_S2-Unnamed_3
Caption: Click here for additional data file
Genes (23): CCND1 CTSC TPSAB1 GZMB CD209 CD160 CD70 CLEC5A CD27 LGALS9 AHR CD8B CCL1 CTLA4 CXCR5 KDM6B HLA-C TGFBR2 THEMIS2 BLK TAP1 IFIT2 SMAD2

Column: Table5.XLSX-Table_S2-Unnamed_4
Caption: Click here for additional data file
Genes (18): PDCD1LG2 MEGF9 CXCL10 IL3RA IFIT3 GLYR1 LGMN CYBB CCL13 CD244 CXCR6 BTLA LAPTM4B ICOSLG TNFRSF9 CD28 STAT4 CXCL2

Column: Table5.XLSX-Table_S2-Unnamed_5
Caption: Click here for additional data file
Genes (16): CXCL13 ICOS CD274 PLAUR SLAMF1 GATA3 CD38 TFRC FUCA1 HLA-DQB1 CCL14 NECTIN3 IRF7 CD40LG CD79A MNDA

Column: Table5.XLSX-Table_S2-Unnamed_6
Caption: Click here for additional data file
Genes (17): RNF145 IL12RB2 TGFBR3 ISG20 CXCL9 TNFSF14 CD79B NLRP12 GPNMB IL26 AIM2 CTLA4 ICOS HLA-DQB2 F5 IRF8 CD80

Column: Table5.XLSX-Table_S2-Unnamed_7
Caption: Click here for additional data file
Genes (16): HS3ST2 MX1 SLAMF1 TIGIT NETO2 PADI4 MMP7 FCRL1 TNFSF15 LTA PDCD1LG2 HLA-DQA2 HAVCR2 LILRA4 IL11RA GNLY

Column: Table5.XLSX-Table_S2-Unnamed_8
Caption: Click here for additional data file
Genes (16): TNFRSF18 TNFSF18 TIGIT FCRL3 MX2 ICAM1 SELL LAG3 HLA-DQA1 PHEX CCL11 KLRD1 GZMB LGMN ADAT2 CSF2

Column: Table5.XLSX-Table_S2-Unnamed_9
Caption: Click here for additional data file
Genes (15): MMP9 IL4I1 LAIR1 TRANK1 CHST2 CD70 HLA-A RSAD2 IRF4 IFNG HVCN1 TNFRSF25 PLD4 MX2 TNFSF4

Column: Table5.XLSX-Table_S2-Unnamed_10
Caption: Click here for additional data file
Genes (14): HLA-DMA TNFSF10 CTLA4 TIGIT CXCL9 PRKCQ PTCRA TNFRSF4 TM4SF19 RALGPS2 IL12A TNFSF8 IL33 TNFSF9

Column: Table5.XLSX-Table_S2-Unnamed_11
Caption: Click here for additional data file
Genes (9): CXCL12 ICOSLG HLA-DOB IL12B FCRL5 TNFRSF8 ANXA1 TNFSF9 NFE2L3

Column: Table5.XLSX-Table_S2-Unnamed_12
Caption: Click here for additional data file
Genes (8): LIMA1 IRF1 HLA-DRB1 KIR3DL1 CXCL10 SIRPG TLR2 TNFRSF9

Column: Table5.XLSX-Table_S2-Unnamed_13
Caption: Click here for additional data file
Genes (8): TNFSF14 PRF1 HFE BMPER CD86 LPXN IL1R2 PLA2G2D

Column: Table5.XLSX-Table_S2-Unnamed_14
Caption: Click here for additional data file
Genes (7): ITGA2 STAT1 BMP8A PDCD1 IL2RG HLA-B ICOS

Column: Table5.XLSX-Table_S2-Unnamed_15
Caption: Click here for additional data file
Genes (7): LAIR1 CXCL11 HLA-DRB5 CCL5 MX1 HSDL2 TBX21

Column: Table5.XLSX-Table_S2-Unnamed_16
Caption: Click here for additional data file
Genes (6): LCK TNFRSF8 HTATIP2 IL21R HLA-DOA HMOX1

Column: Table5.XLSX-Table_S2-Unnamed_17
Caption: Click here for additional data file
Genes (6): TRAF3IP3 CD276 HLA-DPB1 FKBP1A TNFSF15 IL17B

Column: Table5.XLSX-Table_S2-Unnamed_18
Caption: Click here for additional data file
Genes (6): TNFRSF9 TIRAP TNFRSF14 CD86 TIGIT HLA-DRA

Column: Table5.XLSX-Table_S2-Unnamed_19
Caption: Click here for additional data file
Genes (5): IL33 ILF2 IDO2 MAL CCR8

Column: Table5.XLSX-Table_S2-Unnamed_20
Caption: Click here for additional data file
Genes (5): CD276 LILRB1 CX3CR1 LTA PTGES

Column: Table5.XLSX-Table_S2-Unnamed_21
Caption: Click here for additional data file
Genes (6): DOK2 CD40 HLA-F TNFRSF12A SLC35F2 CCR8

Column: Table5.XLSX-Table_S2-Unnamed_22
Caption: Click here for additional data file
Genes (6): CD6 HLA-G TNFSF12 IL21R TNFRSF4 SCARB1

Column: Table5.XLSX-Table_S2-Unnamed_23
Caption: Click here for additional data file
Genes (6): TNFSF14 PAG1 CSF3 AHCYL1 HLA-DMB CD14

Column: Table5.XLSX-Table_S2-Unnamed_24
Caption: Click here for additional data file
Genes (6): BLNK LAX1 HHLA2 SOCS2 HLA-DPA1 TNFSF4

Column: Table5.XLSX-Table_S2-Unnamed_25
Caption: Click here for additional data file
Genes (5): PLEK CD244 ETV7 BMP3 IFIT3

Column: Table5.XLSX-Table_S2-Unnamed_26
Caption: Click here for additional data file
Genes (5): CD274 CX3CL1 BCL2L1 PIK3CD RETNLB

Column: Table5.XLSX-Table_S2-Unnamed_27
Caption: Click here for additional data file
Genes (5): SLAMF1 IFIT2 RRAGB BMP5 HAVCR2

Column: Table5.XLSX-Table_S2-Unnamed_28
Caption: Click here for additional data file
Genes (5): ACSL4 CXCR2 XCL1 CD27 ISG15

Column: Table5.XLSX-Table_S2-Unnamed_29
Caption: Click here for additional data file
Genes (5): BTLA CHRNA6 GPR171 OAS2 TNFRSF10D

Column: Table5.XLSX-Table_S2-Unnamed_30
Caption: Click here for additional data file
Genes (5): BATF XCL2 LGALS9 BMP2 REL

Column: Table5.XLSX-Table_S2-Unnamed_31
Caption: Click here for additional data file
Genes (5): CXCL14 OAS3 TMIGD2 LAX1 TBX21

Column: Table5.XLSX-Table_S2-Unnamed_32
Caption: Click here for additional data file
Genes (5): CD2 CCL28 ADPRH CD44 CD28

Column: Table5.XLSX-Table_S2-Unnamed_33
Caption: Click here for additional data file
Genes (5): TNFRSF4 CD53 PPARG CD48 CXCL3

Column: Table5.XLSX-Table_S2-Unnamed_34
Caption: Click here for additional data file
Genes (5): ANKRD10 TNFRSF25 KLHL6 BST2 BMP6

Column: Table5.XLSX-Table_S2-Unnamed_35
Caption: Click here for additional data file
Genes (5): OAS1 SLAMF6 CCL21 CD274 CD40LG

Column: Table5.XLSX-Table_S2-Unnamed_36
Caption: Click here for additional data file
Genes (5): CASP1 CXCL9 ADORA2A NOX1 CD40

Column: Table5.XLSX-Table_S2-Unnamed_37
Caption: Click here for additional data file
Genes (5): CCL23 PLA2G2A LY75 SIT1 VTCN1

Column: Table5.XLSX-Table_S2-Unnamed_38
Caption: Click here for additional data file
Genes (5): CD160 IL6 IFIT1 TNFRSF4 NPTN

Column: Table5.XLSX-Table_S2-Unnamed_39
Caption: Click here for additional data file
Genes (5): IFITM3 CD79A CD44 TNFRSF18 SSTR3

Column: Table5.XLSX-Table_S2-Unnamed_40
Caption: Click here for additional data file
Genes (5): CD247 GRSF1 IL17RD IL1RN TNFSF18

Column: Table4.DOCX-0-Autophagy-related_genes
Caption: Click here for additional data file
Genes (218): MAP2K7 GRID2 KIF5B VEGFA NRG1 BCL2L1 PEX14 CASP4 ATG4A CFLAR CHMP4B PRKN CAMKK2 EEF2 ERN1 NAF1 CCR2 BNIP3 NCKAP1 SH3GLB1 ATG9B SUPT20H MYC MAPK1 BIRC6 PIK3R4 ARSB CTSL ATG4B RB1 ATG12 EIF4EBP1 TSC2 MAPK8IP1 RUBCN BNIP1 CDKN2A ATG2A MAP1LC3B ATG16L2 EIF2AK3 ATG16L1 SIRT2 WIPI2 TP63 PRKAR1A NKX2-3 LAMP1 TP73 EIF4G1 SESN2 NFE2L2 CASP8 RAC1 BAX HGS PELP1 SIRT1 ULK3 DDIT3 TP53 ULK2 ITGA3 EIF2AK2 ATG13 CASP1 BIRC5 VMP1 CCL2 ZFYVE1 EDEM1 DAPK2 SQSTM1 UVRAG MAPK3 CDKN1A TBK1 ATG10 HSPA8 GNAI3 WDFY3 APOL1 RB1CC1 TMEM74 TM9SF1 TUSC1 GAA PIK3C3 RACK1 ATG14 MAPK8 CANX MTMR14 ITPR1 IRGM MAP1LC3C NLRC4 ITGA6 CASP3 SPHK1 DAPK1 FOXO1 MAPK9 P4HB TSC1 CXCR4 ARSA GABARAPL2 TP53INP2 DLC1 CX3CL1 BAG3 NAMPT HDAC1 RAB7A RAB5A NPC1 EGFR SERPINA1 GAPDH PRKCD IL24 RAB11A HSPB8 CAPN1 PTK6 FKBP1B HDAC6 RAF1 CTSB WDR45 NFKB1 CLN3 BAG1 ATG4C ST13 NRG3 DNAJB1 RPTOR NBR1 ATF6 CALCOCO2 IFNG RGS19 KLHL24 EEF2K GOPC PINK1 MLST8 PEX3 TNFSF10 RAB33B DIRAS3 CAPN10 HIF1A WDR45B AMBRA1 CAPNS1 CDKN1B ERBB2 SAR1A EIF2S1 DNAJB9 FKBP1A BCL2 RAB1A ULK1 ATG7 MTOR MBTPS2 GABARAPL1 MAP1LC3A CTSD CD46 RAB24 ATG2B VAMP7 WIPI1 DRAM1 CHMP2B ATF4 USP10 BNIP3L IKBKE BID RELA HSPA5 ATIC ITGB1 ARNT ATG3 ERO1A PPP1R15A PARP1 FAS GABARAP SPNS1 NRG2 LAMP2 PEA15 PTEN BAK1 STK11 RPS6KB1 BECN1 PRKCQ ITGB4 IKBKB FADD FOS RHEB PRKAB1 VAMP3 GRID1 ATG101 FOXO3 CAPN2 HSP90AB1

Column: Table8.XLS-Sample_Setup-Unnamed_6; Table8.XLS-Amplification_Data-Unnamed_2; Table8.XLS-Results-Unnamed_4
Caption: Click here for additional data file
Genes (5): TP53 CFLAR ACTB BIRC5 DIRAS3
